Source: Rummagene, which extracts columns of genes from supplementary tables. Genes are given as human symbols even where the study used another organism, and not in the table's order.

Genes (205): CCDC110 PEG10 SPIN4 CNTN6 DRC11 NLGN4Y TRPM2 CCDC183 GUCY1A1 NAT16 SEMA3D ZNF44 MUC3A CIB4 STC2 CRELD1 FAM181B OR6Q1 GNLY H1-5 RNASET2 SRGN HYLS1 MYO15A ELL2 ANGPTL4 TMEM130 EGFR SAMD5 SH2D3C PFKFB3 SPIB WDR76 SERPINE1 MSLN CHST3 MALRD1 BIRC7 DEPP1 RASEF NOVA2 E2F1 RIPOR2 EGLN3 SLC39A8 STOX1 PDGFB TBX3 C3orf80 CCDC30 STRC CYP8B1 RGS4 ABCG1 TRIM15 RASSF10 SLC7A10 ZNF527 SMPDL3A MAPT C9orf152 SACK1D NASP HMMR PCBP3 MIA ANG MYBL2 SLC37A2 DHFR OSMR BET1 TMEM91 OTULINL CYB561D2 ANKRD37 RAB33B PREX2 LCN12 SLC51A GOLGA3 CLDND2 RRM2 MGAM DNAI1 SLC1A6 FLG SULT2B1 TBXAS1 ART5 NEIL3 AADAT KIF5C PTPRR TMEM89 UBA7 JPH2 SLF2 LVRN ZNF790 TACC1 PATE2 NCAPG KRT28 UCN NPTXR SGO1 MMP9 MSI2 ADPRHL1 PAGE2B INSYN2B ZIM2 RGS3 CENPV SERPING1 COL23A1 CAPN15 VWA5B1 PRPH MKI67 HPCAL4 EMP3 MSR1 TBXT CDCA7 MYO1G B4GALNT1 E2F2 SPC25 RNASEL KISS1R HES7 TMEM45B SKA1 MYBPC2 MROH2A CCNA2 WDR62 CHAC2 SKIDA1 PASK PRR22 CLSPN RNF112 EXD3 MCCD1 RNASE4 PI15 PTGIR IL10 HNRNPLL ZNF367 TNFRSF11B CFTR DIS3L SCNN1B DPEP1 COL20A1 PAGE2 PRTN3 DEPDC1B CREG2 LDLRAD1 ESCO2 NKAIN2 TEX19 PPP1R26 WFDC10B WDR86 TYMS HBZ AZU1 CACNG6 FOXO4 INHBE CA9 APOL6 TXNIP AP1S2 TECTB FBLN2 GPR155 KANK3 STK32C DDIT4 CCN5 ARHGAP11A TMEM225B CLEC2B NALCN UPK1A MAPK9 IFITM10 TNFRSF10C PPP1R1B HIF3A ARC NKX3-2 FBN2 CCNE2 DNAH17 PDGFD EXO1 WTAP
Column: oncotarget-09-24778-s002.xlsx-Sheet1-Unnamed_4
Caption: together with less than 0.05 p-value due to P-REX2a expression, we identified 377 genes (**Supplementary Table 1**)

Paper: PMC5973852
